Paper: PMC4280211
Gene lists read by software from the paper's tables and supplementary files (Rummagene). Names were converted to human gene symbols, whatever the organism studied; row order is not kept.

Column: pone.0116268.s002.docx-0-Unnamed_0; pone.0116268.s004.docx-0-Unnamed_0
Caption: IFN–γ, IP–10, TNF–α, MIP–1β and GMCSF for all groups (Fig. 2A; see S1 and **S2 Tables**)  Cytokine/chemokine responses of cases and contacts after 6 day stimulation with ESAT–6/CFP–10. The geometric mean (GM) levels are shown in pg/ml and the ratio of the geometric mean levels is compared to TST+ contacts. P–values are shown for the unadjusted analysis and after adjustment for household, sex and age. ns = not significant. TST+ = TST positive at baseline; TSTC = TST converters; PTST− = persistently TST negative.(DOCX)  Click here for additional data file
Genes (7): CCL7 CSF2 IL17A IL1A IL13 CXCL10 IL10
